Paper: PMC8718768 (part 2 of 3)
Source: Rummagene, which extracts columns of genes from supplementary tables. Genes are given as human symbols even where the study used another organism, and not in the table's order.

Column: Table5.xlsx-DEGs_p5-Unnamed_0
Caption: Click here for additional data file
Genes (450): EPRS1, SNRPA1, SRSF3, HMGB2, SERPINE2, NQO2, IMPA2, CHIC2, FIBP, SKA2, IFIT3, NUSAP1, NBDY, GOT1, FLNA, MYL12B, CYCS, GFPT1, TM4SF1, NUCLEOLIN, FDPS, CARS1, ARPC5L, PRC1, CALM1, CLGN, PSAT1, SNRPF, LMNA, PLA2G12A, RSAD2, DNAJB1, TRA2B, LGALS3, TBCA, MTHFD2, RBP1, ASNS, HRK, MAP1B, HSP90AB1, MALSU1, GTSE1, HNRNPDL, RND3, CDKN3, DMAC1, CYBA, TYMS, MRPL18, CLSPN, NUPR1, H3-3A, ANXA1, ARHGEF2, IL33R, H2AZ2, LDHA, TRIB3, SMIM19, SPP1, SNRPG, SQLE, TBL1XR1, VAT1, TIMM17A, CYP1B1, S100A16, CCK, ATP6V0E1, HSPB1, TPM3, RAB2A, RANBP1, POLR2L, PCNA, ID1, SERBP1, HKDC1, HMGB1, UBE2L3, BEX4, TMEM167A, NDUFA3, CMYA5, CNN3, SMS, PTGES3, CTNNAL1, GABARAPL2, NAMPT, H2AZ1, LGALS1, IDH1, MYL6, SOX11, PHF19, RBM3, WDR45, MRPL12, ATP5MF, ILF2, FKBP8, PPM1G, PNRC1, SUMO2, TALDO1, PRDX5, NAA38, BAG3, NDUFB3, ARID5B, H1-2, TRIM25, LRRC59, DAB2, TUBB6, ATP5MG, TNPO1, MT1M, AAK1, PHLDA2, UBB, DYNLL1, SNRPD1, AURKA, SSR3, TERF2IP, DPP7, CAVIN1, NCOA7, MRPL44, STMN1, UPP1, SBDS, CD59, YWHAH, CENPW, HNRNPC, HSPE1, ASPH, PCSK1N, RTL8A, LSM5, FAU, AHSA1, DNAJB6, DCTN3, MKI67, CCDC80, TAGLN, PGP, GAS6, EMP3, TARS1, ARF4, MX1, EIF3J, OPTN, CTSK, CKS2, CACYBP, UQCC5, TXNRD1, CCNB1, ISCU, LBH, IFIT2, IARS1, GADD45B, F3, MACF1, TOMM22, YBX3, SESN2, MAP1LC3B, AK1, UBE2C, GBE1, CARHSP1, PLP2, ZNRD2, RBX1, CALM2, MRPL14, RPS26, HNRNPA2B1, DPY30, HDDC2, IL13RA2, EEF1B2, USP53, UBE2S, CLIP1, SERTAD1, HEXA, AP1M2, TGFBI, MT2A, PAIP1, GDF15, JPT1, DDR2, MRPL33, ABCA1, LURAP1L, SNRPB2, TPD52L1, TUBA1B, NHERF1, ATP5ME, FTH1, DST, UCHL1, ARHGAP18, JAK1, PPDPF, NOP58, MME, RNF187, FGF2, C1GALT1, EIF1, PA2G4, ZNF83, STAT1, GNAS, C8orf88, PBRM1, LONP1, TPM2, MRPL20, RCN1, CTH, IFI6, LARS1, CDC20, ANKRD1, BZW1, ATP5MC1, SRRM1, CENPM, MAP2K3, EIF4E, CTSB, CEBPG, BIRC5, KCTD11, SAR1A, ELOC, BEX2, HSPH1, SLC35F6, RACK1, H3-3B, EIF4A3, RNASEH2C, TPI1, AIMP1, DNAJC8, VPS29, SNRPD2, CFL1, EPAS1, TGM2, IFIT1, ATP5IF1, ATP6V0D2, SCD, DCTPP1, IGFBP3, DDX24, BTG1, ATAD2, CHAC1, HSPA5, TCEA1, ARLN, RAB34, HIGD1A, CAV1, ATF4, KRT7, NME1, CKB, CUTA, UBE2N, IDI1, SAT1, HINT2, HLA-C, ATP5MC3, SFPQ, SUB1, GRN, H2AX, RHOC, FOSL1, C12orf75, HAX1, PCP4, SERPINE1, APP, SLFN5, SPRR2D, CTSC, SLIRP, CCL2, RPL36AL, STK24, NDUFB1, SELENOT, RBM8A, PTTG1, HSPA8, SPNS2, CTSD, MIF, AIFM2, PHGDH, SOD1, CRYAB, COL8A1, ANAPC15, SPARC, HADHB, TUBB, GRPEL1, ELOF1, PHLDA1, EIF5B, NFKBIA, PDPN, SLC38A1, PSAP, ECI1, PTMA, SNRPN, ATF5, N4BP2L2, PTGR1, EXOSC6, TUBA4A, PCLAF, RAB1A, RBCK1, S100A13, SNRPD3, H1-0, PHACTR2, SLTM, SNRPE, DDX10, XPOT, SRSF7, PLIN2, CLCN3, TPX2, KRT19, CYSTM1, AKR1C3, GLIPR1, CORO1C, SRSF2, ANKRD11, CAMTA2, MGST1, TMEM160, STC2, FOLR3, SLC16A3, WARS1, YBX1, TXN, MYL12A, KIF1A, SELENOK, TAGLN2, LRRFIP1, EZR, PGLS, ITGB1BP1, SELENOW, MT1E, RPA3, WTAP, SNRNP25, ACTG1, RRM2, LAYN, ALKBH5, CCN1, CALR, ACTB, DCBLD2, CHORDC1, RALA, DDIT4, ARL6IP1, NUCKS1, SOD2, MYL9, TPM1, HSPB8, MRPL55, CCPG1, VAPA, CLIC1, HNRNPAB, GADD45GIP1, TSLP, HMOX1, TK1, ATP2B1, SHMT2, MKNK2, HSP90AA1, TGIF1, RPL22L1, NIBAN1, SLC7A11, TUBA1C, NARS1, ARHGDIA, TUBB4B, IGF2R, GHITM, SRSF9, DNAJA1, SCG5, HNRNPH3, NQO1, OSBPL8, PCK2, RBP7, FILIP1L, DTYMK, SAP30, RPS27L, CTNNA1, SIVA1, NFE2L1, PSMB3, BANF1, UQCR10, PRSS23, MSC, EIF4EBP1, RSRC2, DNAJC1

Column: Table5.xlsx-DEGs_p6-Unnamed_0
Caption: Click here for additional data file
Genes (1781): HMGCR, PRELID1, APLP2, PTTG1, ATP5MF, UAP1, RAB6A, MTRF1L, NAMPT, ARID4B, HK1, DDX51, PAF1, HTRA2, SMS, TXNDC9, CDC37, TARS3, XBP1, MYG1, DYRK4, DPY30, PAPOLA, ADTRP, ARFIP2, MRPL27, PPP1R10, PPM1K, TFRC, RASSF8, ANTKMT, LMNA, HCFC1R1, TMEM50B, LRRC8A, GOLGA5, SIRT7, CIB1, PSMB2, GORAB, JUND, TERF2IP, DERL1, NFE2L2, COPS3, SF1, KDM5A, DNAJC2, TUG1, POM121C, ALYREF, SRP9, YIF1A, RIOK3, HSP90B1, MMUT, HSPA6, BLOC1S2, BOLA3, CCT6A, QDPR, CCDC186, TOB2, WSB2, UQCR11, ACSL3, ATP5ME, PSMD7, USP16, TMA7, UBXN4, LRATD2, UCP2, PSMB1, CAMLG, ARC, SEC23IP, PGRMC2, RPS14, SLC2A1, NOP53, RPL29, PDCD5, SLC52A2, STRADB, SFSWAP, ERP44, HMGB1, EMD, SLC7A6OS, FSTL1, GCLM, BRD2, ANXA2, LAMA4, H3-3B, CTSK, SMIM29, GPN2, TMEM106C, IMP4, HAT1, SSBP4, RASSF1, TSPAN13, SPTY2D1, ARPC5L, PEG10, COA1, ARIH1, CTNNB1, APP, YWHAE, COPB1, PRPF4, RPL11, UTP3, CD81, SNCG, SUPV3L1, BRI3, JTB, CLTC, CDV3, THOC3, AKAP9, HLA-E, ARFGAP1, ATOX1, RRAS2, NDUFS6, ADAM17, SDAD1, DUSP14, LDHB, CFAP298, NUP58, PTGES3, YTHDF1, TLCD1, FKBP1A, SEMA3B, IFRD1, FNBP4, C6orf62, TSPO, SDCBP, SAP18, DNAJC1, AHI1, S100A16, PEX16, PSMC4, LYPLA1, ARL6IP4, CXCL8, PERP, HINT1, CNPY2, LMO4, CENPF, DCP1A, WDR1, MACF1, SPTBN1, NAXE, ADRM1, ZFYVE21, BCL10, VAT1, WHAMM, CDKN1A, CAMTA2, NDUFB2, SVIP, VTI1B, GOLPH3, AKT1S1, TEX30, B4GALT1, H2BC21, BRD4, TOP1, IER2, MED19, MGMT, LRIF1, HNRNPD, ATRAID, RECQL, BAX, TIMM44, NOC4L, ATP5MC3, MRPL57, TAF12, USP47, WIPI1, SIGMAR1, TPM2, NEXN, EMC9, BCL7C, TMSB4X, NICOL1, CDC40, QSOX1, MPHOSPH6, BRMS1, PI3, GOLGA2, ZMYM5, SIAH2, NFKBIB, NCBP2AS2, DHDDS, SRI, TLK1, GTF2I, UGCG, ODC1, PCBP1, C9orf78, FLNA, HNRNPR, COMMD7, PDLIM2, MYDGF, EMC4, OST4, ELOVL5, ATP13A3, ZNF593, QRICH1, CD59, MAP9, TMEM126B, HSPA1B, H4C8, PTBP1, UROS, ILF2, LAMTOR3, COA4, ZRSR2, CDC42EP1, STARD3NL, RELB, GOSR1, MRPS21, FKBP3, LOXL1, PPP1CB, GTF3A, FHL2, SQLE, DUSP1, UQCC2, CFL2, CELF2, CTSC, CTH, ARL16, KLHDC2, TMEM219, PSMD2, MFSD2A, KRT7, OSER1, SLC31A1, SNX9, SIRPA, PRPF6, DDX21, SMIM30, ROMO1, NOP10, NETO2, CAV1, LARP1B, CIRSR, CRIM1, ALKBH7, BCAS2, PRKRIP1, UBE2D2, SNX5, C8orf33, EIF5, DBI, RRP12, LRP10, CDK7, SF3A3, NDUFA3, HYOU1, CALU, EIF3E, TRIB3, ZNF326, SAP30BP, DTYMK, CNOT1, PJA2, SDHC, ALDH18A1, DCAF10, TSR3, PRR14, AXL, TXNL4B, LTN1, DYNLRB1, MT-CO3, DIS3, KIF21A, SLC35F6, CNN3, RILPL2, COX7B, RRP1B, FAM177A1, EIF3D, SMC5, PHKG2, SRP72, METTL5, MT-CO1, DDX49, CARD19, LGALS3, VIM, GLIPR1, WIPI2, TAF13, NDUFV3, FUOM, TTC1, GMCL1, PIM3, LPP, GTF2F1, CCDC174, ZNF791, PSMD13, UPP1, PIBF1, HNRNPU, TRIM38, EIF4E2, GPANK1, ADISSP, ATP5MC1, PBX3, SOX11, TRIM4, TIMM13, COX7C, IKBIP, TPM4, CD99, ATF3, ATP5MJ, SELENOW, AP1AR, DYNC1LI2, RPL15, BZW1, PAWR, CDK11A, MVK, SLC39A6, HSPA9, SS18L2, FBRS, DDX55, RDH5, TOMM7, DYNLL1, CSTB, SLC25A33, RAB32, RTRAF, ANKRD39, CTSB, AP1M2, UQCC4, COMMD4, TAX1BP3, CFAP20, TNFRSF10B, GBF1, BRIX1, NOLC1, DHX40, TMEM160, APRT, NENF, REEP3, MRPS17, LRRC59, NDUFS3, NDUFB10, HAPSTR1, OSBPL2, DDX17, NUS1, ZCCHC7, EIF1B, IFT43, DDX42, CCNL1, TUBB4B, DUSP12, TUBA1B, GTF2F2, TK1, S100A11, MT1E, MIB2, PSMG3, TUBA1A, SNRPA1, SART1, ADK, TTR, BCAT1, NPTX2, INSIG2, ATAD3B, HSPA1A, NME4, CEP57, AP3S1, UPF2, KIF5B, EBPL, RWDD1, MIS12, CIRBP, PLEKHA3, WWC1, BCKDK, COX7A2, RAB3GAP2, FASN, SLC30A5, RPL28, EIF2AK4, EFEMP1, SPART, MAP4K5, CEP350, NUDT1, SLC10A3, CUTA, POLR2K, TMCO1, ENY2, RMDN3, CHD1, ACBD3, HPCAL1, WBP11, GOT1, PRKAR2A, TNFRSF12A, LYPLAL1, BET1, DRG1, GCLC, TYMS, CHCHD10, PCYT1A, ZBTB38, PSMD8, XPOT, MTCH2, PPDPF, GCAT, RPL37, SRSF2, GRHPR, MPHOSPH10, SF3B5, ACTB, MIMS1, OTUD5, NUTF2, DDX50, TIMP2, SERBP1, SLC39A14, COX8A, TSNAX, ZNHIT3, MT-ATP6, DKK3, GAK, CISD1, BLZF1, SLC25A36, AP1S1, SERP1, SFRP1, SRRM1, CUEDC2, PPIA, TSPAN10, EIF3H, SLC4A2, IFT20, NME1, PDCD2, DPM3, DUSP23, RPL7A, MACO1, RHBDD2, STX4, AP3D1, AP2S1, TEX264, LAPTM4B, GNL2, GCC2, SMAP1, SMIM15, USP12, NELFE, EFEMP2, PNKD, ECE2, TMX2, ANXA11, AOPEP, PSMD9, PPIL4, ITGA3, LDLR, PHLDB2, PPP1R11, ATP6V0E1, SF3B6, EIF4A3, MAF1, TSSC4, DNTTIP2, UBE2B, RO60, HRAS, SEC13, AGTRAP, SYAP1, DHCR7, CHPT1, CARHSP1, TRMT1, ZC3H12A, NOM1, S100A6, TMEM248, SYS1, HSBP1L1, GSTK1, COTL1, NEU1, UTP14A, STUB1, GOLGA3, EIF4EBP1, MYH9, CMTM7, RAMAC, DNAJA1, TSN, TXNL1, SMOX, PIH1D1, SAP30, FAM216A, SERTAD3, LUZP1, PRRC1, MAT2A, ZNF263, NEK6, DCAF7, FSTL3, SUMO2, ATP5PO, HELLS, NOP16, SUGT1, ARPC1B, INSIG1, SBDS, SELENOH, ACTG1, HMGB2, EIF4A2, BRK1, PON2, NFKB2, PHACTR2, SMIM14, CRLS1, RCOR1, LAMTOR4, MAX, RPL19, SPAG9, INO80, LMAN1, GTF2B, KRT10, FRMD4A, PNO1, SLC25A3, MVD, FBXO32, LAPTM4A, C12orf57, PPIB, TDP2, MED31, MLF2, CGGBP1, HIGD1A, COX19, STRAP, HAGH, OSBP, NPM1, POP5, NR1H2, ITGAE, UBXN1, MRPL18, INA, CREM, ZNF644, SEC11C, KPNA4, CCN2, RPSA, EHD4, DKK1, MINDY2, CPA4, TOMM20, CYCS, NDUFB7, UBN2, HM13, SLU7, ATP6V1F, SSR1, MRPS14, ANAPC16, HSPA4, SND1, S100A13, EHD1, NPRL2, TIMP3, ACTN4, CHCHD5, PRXL2A, POLR3H, SNRNP25, FDX1, PANK2, TBC1D10A, TOB1, ATP5MC2, SLC30A7, NDUFB1, ALG2, TGIF1, CEBPD, CALD1, TDG, WASL, SLFN5, MRPL47, ZFAND2A, EPRS1, IGFBP7, REL, NUCB2, LAMTOR1, CRYAB, MPC1, CENPM, ATP5PF, TBC1D15, TRIM16, HMGB3, MBD1, GPAT3, HNRNPDL, EMC8, EVI5, ELP5, TNKS2, MYC, PDZD8, TOMM40, FYRD1, POLR2L, DMAC1, GADD45B, GAMT, HAGHL, SRP19, ICE1, LRP1, CCK, BDP1, RSRC2, SLBP, FRMD6, CHURC1, MYL12A, PHLDA1, SLC36A4, SUB1, ZNF550, PARP1, SDF2L1, SYF2, BLOC1S1, RBX1, RPS28, CDK2AP2, GFRA1, TTC3, SLAIN2, CDC37L1, ST3GAL4, CALM1, CDC5L, NUB1, SMCHD1, WDR45B, KDM6B, RPS27L, CITED2, ZC3H15, NXT1, CFL1, GPNMB, CTTN, CCDC59, PDZD11, CEBPG, LRRC47, GSK3A, MARCKS, MSTO1, EIF4A1, PGP, UQCC5, PARK7, IER3IP1, RSBN1, UBE2E3, SKIC8, GLA, SSR2, ARHGAP29, FAM174A, YIPF3, ZDHHC2, SDE2, PITHD1, BPNT2, PTPMT1, SPOCD1, RHOC, SAT1, ZFP36L1, MRPL55, PRDX1, GTF3C6, CHMP2B, AP5Z1, C1orf52, TMEM233, PLOD2, LYSMD3, ISG20L2, EVA1B, RLIM, PLAC9, FAAP20, RTCB, IGFBP5, SGTA, PGK1, SEC23A, JMJD6, ERLEC1, HMGA1, TPR, NDUFB6, MKRN1, EIF2AK3, POFUT2, NME7, ARFIP1, SCNM1, FBXW11, BCO2, PSMA3, ANGPTL4, MT-ND3, POLR2C, TFG, MT-CO2, ATAD2, TRA2A, DCUN1D5, ALDOA, NAP1L1, SAR1A, KRT18, MRPL40, DGUOK, RNF168, PSMA5, NHERF1, BNIP3L, RER1, ATF4, LARP6, H2AJ, RAD23A, DDIT4, DCTD, RNF139, ZNRD2, TPRA1, FAU, ZFP36L2, TNPO3, ATG5, MPHOSPH8, SEL1L, PPFIA1, HPS1, ATP5F1E, TOR1AIP1, CBX1, MRPL9, LIMCH1, HNRNPA1, GFPT1, FAM133B, PHLDA2, CCN1, UBE2J1, RPS23, SCAF11, EIF3B, POLR1D, AFF4, WDR74, DDX24, RHOBTB3, GAN, DPM1, MRPL52, FAM174C, LY6E, ARPC5, JUNB, SLC35B1, PRC1, NDUFAF3, VCP, TCERG1, CXXC5, SNAPIN, OSGIN1, ATF6, CRIPT, XAB2, THOC7, ENSA, SUMO3, FBXW7, WTAP, HSPD1, MRPL42, UTP11, P4HB, RPL38, SQSTM1, IRAK1, IK, VEGFA, GADD45GIP1, CD320, TAF10, TAF1D, TSPYL2, CRTAP, PRRC2C, SELENOS, HLA-B, CLTB, SSR3, ZNF274, YWHAZ, HCCS, SEC31A, MANF, HKDC1, GAL, RPL26L1, KRT8, NUFIP2, BEX3, EI24, RSL24D1, THUMPD1, KPNB1, EEF1B2, YIPF2, EPOP, NIPBL, CMC2, DCTPP1, ANKRD37, OGFOD1, PSME2, GAR1, HACD1, EMP3, EOLA2, ISY1, CHPF, REX1BD, NUDC, TMSB10, SRRM2, PAIP2, NARF, GTPBP4, ANKRD1, ZNF106, CYB5D1, CAPZA2, DMKN, YWHAH, HNRNPA0, BEX1, NIPAL3, RPL36A, DENR, RAB5A, SIVA1, MAP2K1, CRELD2, NUCLEOLIN, CD9, DEDD2, DPH3, KDM5B, YAF2, ODF2, TBC1D17, TIMM10B, PTMS, MAP3K11, VOPP1, RALA, C12orf75, NPDC1, CBX3, NDUFB4, FADS2, PSMD12, ALKBH5, CTDP1, SYNGR1, NDUFA8, ZNG1A, BIRC5, YRDC, DDX18, ZBTB35, PREB, SAT2, GON7, CENPW, ATP6V1G1, AHCTF1, TMEM14B, NDUFB3, HSPA13, ARSI, H2BC15, YJU2B, SURF6, POLR2I, SUCO, USP37, CLDN3, PPP1R16A, RALBP1, PRMT2, MICOS13, TXNDC17, CDC34, AATF, EXOSC1, SLC25A4, PTP4A1, CXCL3, TOMM70, RDX, CWC25, AKR1A1, COA8, ATP6V0E2, ATP8B1, MYL6, MTMR14, GORASP2, RNASEH2C, NAA20, NF2, USP1, RBM42, AKR1C1, MYO1C, NEDD4L, MSMO1, RB1, ENDOV, RRP9, MGAT1, MOB2, SRP54, KRTCAP2, YKT6, MRPL17, HLA-C, ZWINT, RNF113A, RLF, USP38, CYTH2, PDPN, STMN1, CEP95, EBNA1BP2, TMEM263, ATP5F1B, ZDHHC12, CFAP36, EIF3G, CHD4, FADS1, CKS2, PDCD10, MIEN1, RHOB, LSM7, BCL2L1, SURF4, SMURF2, SEC24A, HSPA8, SLC25A38, CHMP4B, BEX5, SLC39A7, MRPS12, FIP1L1, GPT2, UQCRB, DNAJC25, TMEM11, NQO2, FAM24B, THRAP3, NGLY1, C19orf81, MEX3C, OGFRL1, ARL13B, ANKIB1, GABARAPL1, EFCAB14, CCDC85B, HOMER3, YES1, RPL35, KLHL28, ADORA2B, YIPF5, COQ10B, DNPEP, TRAPPC4, MXD1, COX17, MPV17, NGDN, LSM1, GPAA1, ID1, PELO, POLR2J, COX6B1, COX6C, SNU13, PLP2, DNAJB2, PGM3, PTRHD1, CKAP2, TAGLN, SAFB2, BAZ2A, SEMA3C, ARHGAP18, TJP1, MAPKAPK3, RANBP2, BAG1, ARF4, KDELR3, NOL7, LSM3, STX5, SPATA2, RPL10, CWC15, CALM3, TASOR2, SEC61G, PFDN2, KCNK6, COPS6, CKLF, PIP4P1, CCND1, TRIP11, AFTPH, SRSF7, CORO1C, SEC16A, NDUFA6, USF2, NUBP2, MRPL21, TOP2A, IBTK, SLC41A2, ARID4A, BTG1, COPA, GADD45G, TXNDC12, THBS1, TAGLN2, RELA, SSR4, IMPDH2, NDUFAF2, EIF3M, ETF1, BAG3, HMGN1, RPS15A, TMEM14A, SLC4A7, STAT3, HILPDA, TAX1BP1, SPSB3, RAB3B, UCHL5, DNAJC21, TSG101, NME3, SRSF11, CMPK1, MORF4L1, STMP1, NUDT21, UTP6, LAMTOR5, PLEC, SCAMP3, PDIA4, MMP24OS, AHSA1, MED29, KCTD11, ESS2, SERPINH1, ARPC1A, MT1M, RSF1, GABARAPL2, TULP3, WAC, HDLBP, ADM, OSTC, TMEM14C, CLINT1, C11orf24, ADIPOR1, METRN, BUD23, NUSAP1, ATP5MG, ITGB1, FDFT1, NUDT14, ALAS1, MSN, UBE3A, RPF2, YY1, MRPS30, TRMT112, MICOS10, CISD3, RNPS1, PKM, KRT19, MRPL14, SPG21, STARD4, RAB34, POLE4, TPM1, F3, PRPF38A, NIPA2, PCMT1, GPX1, LTV1, COPS2, AK5, ASPH, DNAJB4, GNAI2, SEC61B, CCNT1, SDHAF1, CNN2, MT1X, DCAF13, RBP1, COG3, ICAM3, PPA1, ZNG1E, TMEM98, MIER1, BRF2, CDKN2AIP, SETD5, NRBF2, UBA5, SERPINE1, NKTR, NAGK, FILIP1L, PRNP, OPTN, SMARCA5, SPARC, MLF1, COPRS, CYBA, CDK11B, TOGARAM1, AK1, LSM10, MXRA7, RBM7, RSL1D1, PWP1, GOLT1B, ECI2, KCMF1, RIPK2, UBAP2, PARL, EIF1AD, SF3B1, PNPLA2, PLCB4, PIN1, CLIC4, PCBP2, BRAP, RNF13, DUSP3, SFPQ, SEC24D, IL6ST, NEDD8, DNAJB9, CHKA, REXO4, CCDC12, TFDP1, ZRANB1, SH3BGRL3, HMGCS1, CFAP97, HIGD2A, CACUL1, CLPP, EIF1, BOD1L1, ZNF580, TXNL4A, NDUFA7, PTGR1, MTDH, PRPF38B, ATP5IF1, TMEM54, CYB5A, GLRX5, TRA2B, USP36, COPE, KTI12, TMBIM4, ELOB, PDLIM7, COX11, ASCC3, GPR143, PRDX3, ATG101, TRAPPC1, LSM5, HSPE1, CSNK2B, COX20, MKI67, UQCC3, BNIP3, RBM25, IRGQ, SENP2, SNRPE, SF3B2, SLC35E1, CHCHD1, ALG3, RNF114, TOP3A, TM9SF2, PFN2, ARL1, SELENOM, MAGOH, ITGB1BP1, PRSS23, RBM6, RPA2, SLIRP, PINX1, TLE5, MLXIP, RRBP1, YTHDC1, SLC75A1, TMEM41B, ORMDL3, GNL3, SIX3, DDX46, TPT1, CDC26, PSMD6, JMY, CLK1, MT-ND4, H3-3A, TUBG1, TUBB, PNPLA8, IRF7, PPID, FGF2, EPAS1, EVA1A, BORCS6, TUBB6, RRAD, ARL2, FDPS, ARCN1, MIA3, CDC73, ACTN1, P4HA1, SCYL1, QTRT2, ABL2, DEK, MIMS2, DERL2, TMED7, DUT, ATAD3A, MT-CYB, GTSE1, ING2, EEF1D, SSU72, CREB3, UFM1, AMOTL2, AKAP17A, SKA2, TARS1, MAP3K13, MRPL23, KDELR1, PLEKHJ1, MKNK2, COPB2, VCL, POLR3K, PURB, PXMP2, KLHL35, TRUB2, MRPL49, TBX3, ZFAND5, MIF, JUN, NDUFC1, LGALS1, PSMG4, UBE2Q2, RNMT, DNTTIP1, UBE4A, WARS1, KIAA1143, MRPS6, F2R, ANAPC13, MMADHC, ATG3, CALM2, RHOD, SCD, HSPA5, UBE2C, MZT2B, TRMT6, SRPRB, NUPR1, MDH1, TMEM147, KDELR2, TMEM198, CNOT9, SLC16A3, DDIT4L, RPS15, GNG12, ZCCHC17, G3BP2, TSC22D2, MGAT4B, FGFR1, ID3, PPP1R15B, MRPL2, C1orf35, HLA-A, GNAS, DNAJC3, ZNF503, GADD45A, POU2F2, RAB18, TOX4, GPBP1, APOL2, UFD1, SDF2, TRIM28, ZPR1, RAB2A, RPL37A, ARL4D, RAB4A, MRPS16, WHR1, GABARAP, SBNO1, ILKAP, ZNF770, RPL39L, DHFR, SEC63, SPCS2, CDC20, RABGGTB, MGST1, GAS6, PHF20L1, MED10, STC2, NRBP1, RNF10, SRA1, ZNF428, ZCRB1, AKIP1, GOLIM4, PDIA6, EZR, MBD4, TMEM256, MID1IP1, AHNAK, DDX3X, PEBP1, SLC4A1AP, USP8, RBP7, MKKS, MYL6B, GDAP2, INTS10, UQCR10, TRIP6, RRM2, ZBED11, ZNF598, CDC42, PPM1G, CENPV, MLEC, PSME4, UACA, CCDC80, PHB2, MZT2A, FRG1, ST13, KDM3A, ZNF140, POLR2H, CANX, RBM39, NKAP, CHCHD2, DEF8, LSM4, HERPUD1, ISG15, FAM107A, PDIA3, METTL21A, UGDH, PIK3C2A, DCXR, DNAJB11, TIMM17A, DNPH1, BAZ1B, IDI1, CYB561D2, EIF6, NAT9, TAF7, ARL4C, MAP1LC3B, BCLAF1, CEBPZ, GSTO1, GNAI3, MGAT2, BASP1, GOLGA4, HEBP2, ARF1, MSRB2, PTMA, INHBA, PHF5A, TM2D2, NUDCD2, NIFK, NQO1, SLC39A1, PPP1R14B, H4C3, POLR1G, OXSR1, RRAS, DNAJB1, HNRNPF, LAYN, SPNS2, CAV2, LCMT1, PPIE, BUD31, LEPROT, DDIT3, RAB5IF, LBH, KCNK1, SRSF8, B3GAT3, PSMA7, POM121, MOCS2, CSNK1A1, MAGEF1, ANXA5, PHF23, ARL5B, NXF1, NAA35, SLC25A32, CEP104, TOPBP1, PPP1R2, MORF4L2, TMEM183A, IFI27L2, CSNK2A1, PCBP4, AZI2, PNRC1, PCLAF, TCP1, NANS, SEC61A1, TGM2, STX10, TFPT, SERF2, MYL9, TFB2M, CNOT2, ODR4, STAU1, PPIG, RB1CC1, SLC25A6, TALDO1, CCNK, BNIP2, SYVN1, PSPC1, GTF2A1, DNAJC8, HNRNPUL1, RAB13, TMF1, PRKDC, RBM8A, PCBD1, GOPC, SAMD8, UBA6, NFIB, RC3H2, FLRT2, BFAR, MIDN, QPRT, S100A2, TXNDC11, SUPT5H, GPATCH2, TGFBI, MDK, SAFB, EXOSC4, SLTM, PPP4C, CTSZ, POLE3, ESCO1, DNMT1, HYI, ZBTB43, SWI5, GTF2H5, EAPP, RPA3, SERINC2, SESN2, WAPL, ARFGAP3, SLC7A11, BMP4, TMEM208, PHF19, CCDC47, SIKE1, RBCK1, KIN, ZNF394, RPL36, MGLL, HEXIM1, UPF3B, GOLGB1, SRPRA, RSPRY1, CBX5, ZNF622, MCFD2, YME1L1, NFKBIA, KCNMA1, COX14, SELENOK, TSPAN4, SH3GLB1, MT-ND6, RBBP7, VDAC2, MED8, TMEM167A, MAGEH1, CD151, NOP58, PAFAH1B3, ANKRD11, CCDC9B, RCN1, PPP4R3A, IGFBP3, GFUS, MRPS33, PCP4, ANAPC15, USP7, COL8A1, PDHX, FXYD5, CHAC1, IFRD2, ESD, LRRC61, GON4L, NEFM, PPP1R15A, SFT2D1, SOX4, TOR1AIP2, MRPS25, DHX38, CALR, FABP5, JPT1, HSPH1, NDUFAF8, SETX, ASAH1, LSG1, ZSWIM8

Column: Table5.xlsx-DEGs_p7-Unnamed_0
Caption: Click here for additional data file
Genes (747): BANF1, RBMX2, TAX1BP3, RAB9A, NDUFA1, MTCH1, RRP36, RPLP0, RPS27, RBM4, PMP22, IGFBP3, HCFC1, SDHAF3, REV3L, MAGED2, BAX, RPL18, TNFRSF10A, KIF5B, CCND1, AMDHD2, AP2M1, TSPYL2, ANKRD11, ATG4D, EIF4EBP1, PSMD10, ZNF274, LRIF1, MAD2L2, CCNQ, UBXN1, BLOC1S2, SAP30BP, PDCD5, ARLN, TMEM59, MYC, ALKBH7, FAU, PNKD, HSP90B1, GOLGA2, TUBA1B, RRS1, IDS, NUPR1, VPS35, MRPS16, CLU, RPL7L1, KRCC1, FUNDC2, NDUFV2, CAPNS1, PTRH1, HLA-B, RANGRF, HPRT1, TDG, GDI1, ARL2BP, UPF3B, DENND10, CRABP2, ANTKMT, ERGIC1, RPL4, CENPV, MCRIP2, MLEC, BCL2L13, HMGB1, MRPL17, HRK, RBIS, UROD, ZNF75A, RPL18A, HSDL2, SMS, ZNF227, PHLDB3, COPRS, HDDC3, BEX3, SARAF, XPC, COA1, SKIC3, AIFM1, SYF2, ELL2, HMGB3, FAS, UXT, HEBP1, RSBN1, HLA-A, FBXO9, ZDHHC9, EIF3H, SPHK1, HMOX2, TMEM50A, C8orf33, PRKAR1A, POP7, CEP15, CNDP2, TPRKB, FH, SIGMAR1, FBXW2, HSPE1, SNRPF, SPRING1, ITM2B, RAB3GAP1, ACSL4, EMC10, PCBP1, FBXL15, PABPC4, WFDC2, ATF6B, SPCS1, PET117, OCIAD1, ANKRD30B, FGFR1OP2, ALG3, TSR2, TMEM160, NDUFB5, BBC3, HSD17B14, KPNB1, RBM3, DDAH1, CIBAR1, HRAS, CDC37, DDAH2, HMGN2, UBL4A, ATP5MC1, USP44, OBSL1, OSTC, TCEAL8, SLBP, DNAJC19, CISD2, RPL10, TRIP11, DPM3, MARK3, RNF113A, CENPN, YIF1B, ZNF667, CLIC1, SH3KBP1, NABP2, RPS15, ILK, GPX1, UBA52, LSM7, FBXO22, HKDC1, ELF1, TFDP1, TMSB4X, FBXO7, YTHDC1, NKAP, SYAP1, RBMX, RUFY3, DEXI, GPNMB, YPEL3, TRPM4, C1QBP, TCF25, MRPL24, UBA1, TXN, TPD52L1, RABL6, HES4, POLD2, UBE2J2, DBI, NDUFAF4, METRN, ANP32B, PID1, U2SURP, C1orf50, DNAJC7, PAIP2, PTPMT1, AFDN, PCNP, QDPR, HIGD2A, RLIM, LRATD2, ATP5PO, GLRX5, LDOC1, THOP1, INPP1, ZNF706, TOR1A, SLTM, RPS18, MYL12A, CDK16, TLE4, PRAF2, MPST, PIN4, SP3, CD151, SLC10A3, RPS11, SMC1A, PRELID1, COX14, IGFBP7, PSMG4, NKIRAS2, LMAN2, CRIP2, MRPL4, CETN2, THOC2, ITM2C, MACROH2A1, YPEL5, CDK4, MDK, MAST4, RRAD, NDUFB8, UBE2F, LACTB, HSBP1L1, BRD4, FLNA, UQCC2, ARMCX6, TPP1, NAA15, DUSP4, EIF1AX, PGRMC1, TMEM14B, SDF2L1, ISCU, NDUFB11, ELOVL5, MXRA7, AKR1B1, GCSH, NAE1, DKC1, TJP1, MRPL12, SLC12A4, AKR7A2, SLC25A39, PIDD1, TPM1, GPANK1, NDUFA8, NBDY, NXT1, POP5, PKN1, CSNK2B, BSG, WDR13, GRIPAP1, MRPS12, EIF3F, ZFTRAF1, PQBP1, EIF3G, PLIN2, RABEPK, APPL1, TM2D3, PLP2, C19orf25, FIS1, SNRPN, TCEAL3, PTMA, SRM, CAMTA1, RASSF2, TMEM147, BCAM, NOLC1, AP1S2, SAT1, SLC25A5, SNRPD1, REX1BD, NDUFAF3, GPR143, F3, SEC61G, BTF3, FBXO32, CREBRF, CES2, TPD52, DCUN1D5, CD59, RPS21, RPL27A, EBP, MRPL3, CLN3, STRN3, PXMP2, TM7SF2, IMP4, DHRS12, ARMCX3, SLC39A3, MID1IP1, FAM171B, MZT2A, NAA10, YBX3, FLYWCH2, F2R, PRSS23, EIF3L, VCF2, ANAPC15, TKT, TMEM167A, CST3, RPL15, TMEM141, ZKSCAN1, BTBD10, FBXW11, HNRNPA1, SAT2, GGCT, MTPN, PA2G4, LYSET, UTP18, ERGIC3, LSM8, ANKRA2, OAZ1, RPL24, POLR2F, CISD3, COA4, H2BC11, RPL13A, GCC2, LAMTOR4, MCTS1, NUCKS1, RPS6KA3, MZT1, TXLNG, TSPAN5, SIVA1, ZNF790, HINT1, TOMM40, RENBP, C1QL1, SURF1, TCEAL9, HMGN3, MRPS26, PCP4, PPP2R2D, SEPTIN7, RACK1, PALS1, NPM1, PFDN5, PHLDA3, NUDCD2, EMD, DDB2, RPS19, PES1, ZNF428, C11orf58, LAMP2, ZMAT5, NOP53, ACIN1, CABYR, HMBS, SON, SLX9, FEZ1, CTSL, SUGT1, ZNF511, RPL39, PTEN, NINJ1, PCMTD1, PNPLA4, M6PR, SFXN4, FDXR, CALR, FABP5, ACOT7, UBE2M, ATP5MC3, CRK, CCDC50, PHPT1, MRPL41, ACTB, TXNRD1, IKBKG, GPR137B, COX17, PPIG, TMEM179B, PHB2, RSPRY1, TFE3, TIMM9, ATRX, TMED2, ARMC1, EMC7, EEF1A1, NDUFA13, MYL12B, ZNF106, SSR4, ATP6V1F, SF3B5, P4HTM, MRPL55, GNG12, PHLDA2, CSTB, PPIF, PDPK1, TNFRSF10B, SLC16A2, CYCS, GPN1, MPHOSPH6, PTPN13, NR3C1, UBE2A, RPL13, ZMAT3, G6PD, LUZP1, PDLIM2, MAP1B, MAGED1, SLC16A3, PAFAH1B2, DNAJC21, BAZ2B, CMBL, MPZL1, PCBD1, FAHD2A, ZFAND3, ZNF32, TRIP6, SMIM20, MECP2, OSBPL10, ZNF701, HSD17B10, CDIP1, TIMP1, AKAP8L, RBM25, COMMD4, BEX2, BEX4, ASPHD1, KMT2A, GFUS, CLTA, CHMP3, ALG13, CDKN1A, FUNDC1, RRM2B, CLEC11A, IDH3G, TIMM10, DYNLT3, PRPF38B, RAB5IF, RFLNB, BDNF, NQO2, PSMG3, LSM10, CHLSN, ANKRD12, CCDC74A, UTP14A, H2AZ1, ATF5, PPP4R2, STK11, LRPAP1, SNRNP25, RTL8C, CCDC107, CAPZA1, MORF4L2, SNRPE, ANXA2, MSN, ACOT9, LDHA, ENO2, ZCRB1, HNRNPA3, TGS1, LSM4, MCUR1, RNASEH2C, MAGEH1, FAM3A, MAP7D3, JMJD8, TIMM8A, ATP6AP2, SLC25A6, XIAP, ATP5MK, PSMB3, RPL22L1, PAFAH1B3, NPM3, SDF2, ANXA4, MMAB, HCCS, CHCHD10, PRPS1, STOML2, MOSPD1, CCDC90B, FTSJ1, EIF2S3, C19orf18, CDC34, DCTPP1, GLA, IDH2, PSMC5, DNPH1, ZDHHC4, FTH1, CCDC85B, HMOX1, VBP1, DAZAP1, COMMD6, PAICS, PDHA1, STAG2, FILIP1L, PRDX4, RPL21, RPS13, URM1, DDT, EIF2AK2, RPL30, DMAC1, POLR1G, EBPL, UCP2, GOT2, DDX3X, MYH9, SNRPD2, PDZD11, RTL8A, RPL36A, EOLA2, UQCC5, NSD1, YIPF6, MRPL49, UBB, POLR2A, ISOC2, MED4, MYDGF, ZNF226, USP9X, PGK1, DSTN, FXN, COPE, SEPTIN9, ACTG1, ARPC2, SFN, BCAP31, MRPL33, ZNF593, LSM5, H4C3, HTATSF1, TUBA4A, ATP6AP1, ARID4A, LSM2, ABRACL, STAT3, UBQLN2, EEF2, COA3, TRAP1, NUCLEOLIN, BRI3, ANKRD39, IRAK1, ADISSP, RBBP7, NONO, CPNE3, CARS2, PCSK1N, TNRC6B, FAM50A, SRA1, EPS8L2, CYB5A, RANBP1, MZT2B, DUSP23, HUWE1, WDR45, AKIRIN1, DTYMK, YIPF3, PARD6G, ATP5F1D, TCEA3, PRADC1, PYURF, SPG21, BTG2, TUBB, RPS4X, VMA21, HINT2, HNRNPAB, TMEM256, RRAGD, IGBP1, TIMM17B, SMIM26, BEX1, PEG10, PRDX5, N4BP2L2, RHEB, RHOD, PBDC1, IL13RA2, POLR3K, COX7B, TCEAL4, TP53I3, SEC13, PALLD, PANK2, MAT2A, SERINC1, NDFIP2, B2M, EBNA1BP2, G3BP1, VKORC1, LAGE3, HSPD1, TERF2IP, SLC6A8, NIT2, PSMD9, MMP24OS, H2AJ, APLP2, RNF114, CPE, RCN2, TIMCC, NAXE, FBL, EEF1E1, NDUFA3, SCO2, RTN3, BOLA3, WDR18, IMPA2, BUD31, C15orf61, NHP2, RPAIN, CKS2, MAPKAPK3, RNASEH2A, TMEM222, SSNA1, RRP9, TMEM205, CLTB, CFDP1, HNRNPH2, RHOC, LSM1, PGP, JMJD1C
